Paper: PMC10286497 (part 1 of 3)
Source: Rummagene, which extracts columns of genes from supplementary tables. Genes are given as human symbols even where the study used another organism, and not in the table's order.

Column: 40478_2023_Article_1599.pdf-3-Gene_symbol
Genes (20): ALDH4A1, ALDH7A1, ATP2B1, ATP6V0A1, BASP1, BSN, COL6A3, ERMN, GLTP, GLUL, L1CAM, LGALS1, NPTN, OXR1, PRDX6, PSD3, RAB3D, SV2A, SYNM, VCAN

Column: 40478_2023_Article_1599.pdf-4-Gene
Genes (20): ANXA1, AQP1, ATP5IF1, ATP6V1G2, COL6A3, COX7C, FGA, FLNC, IQGAP1, MYG1, NCAN, NES, NIN, PMP2, PREP, SCIN, SERPINA1, SVIP, SYP, VCAN

Column: 40478_2023_1599_MOESM2_ESM.xlsx-Frontal_Ctrl_vs_VWM-Gene_symbol
Caption: revealed a total of 498 significantly differentially expressed proteins (q-value < 0.05). Amongst these, **2**  Supplementary Material 2: Supplemental Table 2 List of significantly differentially expressed proteins in the white matter of the frontal lobe and pons in VWM compared to control
Genes (2210): A2M, AAK1, AARS1, AARSD1, AASDHPPT, ABAT, ABCB7, ABCE1, ABCF1, ABCF3, ABHD10, ABHD11, ABHD14B, ABHD16A, ABI1, ABI2, ABLIM1, ABLIM2, ABR, ACAA1, ACAA2, ACACA, ACAD8, ACAD9, ACADM, ACADS, ACADSB, ACADVL, ACAN, ACAT1, ACAT2, ACBD5, ACLY, ACO1, ACO2, ACOT13, ACOT7, ACOT9, ACSBG1, ACSL1, ACSL3, ACSL6, ACSS1, ACSS2, ACTB, ACTC1, ACTN1, ACTN2, ACTN4, ACTR10, ACTR1A, ACTR1B, ACTR2, ACTR3, ACTR3B, ACYP2, ADAM11, ADAM22, ADAM23, ADAP1, ADD1, ADD2, ADD3, ADH5, ADPRS, ADRM1, ADSS2, AFDN, AFG3L2, AGAP1, AGAP2, AGAP3, AGFG1, AGL, AGRN, AGT, AGTPBP1, AHCY, AHCYL1, AHCYL2, AHNAK, AHNAK2, AHSA1, AIDA, AIF1L, AIFM1, AIMP1, AIP, AK1, AK2, AK3, AK4, AK5, AKAP12, AKR1A1, AKR1B1, AKR1D1, AKR7A2, AKT3, ALAD, ALCAM, ALDH18A1, ALDH1A1, ALDH1B1, ALDH1L1, ALDH2, ALDH3A2, ALDH4A1, ALDH5A1, ALDH6A1, ALDH7A1, ALDH9A1, ALDOA, ALDOC, AMER2, AMPD2, AMPH, ANK1, ANK2, ANK3, ANKFY1, ANKMY2, ANKRD29, ANLN, ANP32A, ANXA1, ANXA11, ANXA2, ANXA3, ANXA4, ANXA5, ANXA6, ANXA7, AP1B1, AP1G1, AP1M1, AP1S1, AP2A1, AP2A2, AP2B1, AP2M1, AP2S1, AP3B1, AP3B2, AP3D1, AP3M2, APEH, API5, APLP1, APMAP, APOA1, APOA2, APOD, APOE, APOL2, APOO, APOOL, APP, APPL1, APPL2, APRT, AQP1, AQP4, ARCN1, ARFGAP2, ARFGEF3, ARHGAP1, ARHGAP23, ARHGAP26, ARHGAP35, ARHGAP5, ARHGDIA, ARHGDIB, ARHGEF2, ARHGEF7, ARL2, ARL3, ARL6IP5, ARL8A, ARL8B, ARMC1, ARMC10, ARMCX3, ARPC1A, ARPC2, ARPC3, ARPC4, ARPC5, ARPC5L, ARPIN, ARRB1, ARRB2, ASAH1, ASAP1, ASMTL, ASNS, ASPA, ASPH, ASS1, ATAD1, ATAD3A, ATAT1, ATG3, ATG4B, ATG7, ATIC, ATL1, ATP1A1, ATP1A2, ATP1A3, ATP1B1, ATP1B2, ATP2A2, ATP2B1, ATP2B2, ATP2B3, ATP2B4, ATP5F1A, ATP5F1B, ATP5F1C, ATP5F1D, ATP5F1E, ATP5IF1, ATP5ME, ATP5MF, ATP5MG, ATP5MK, ATP5PB, ATP5PD, ATP5PF, ATP5PO, ATP6V0A1, ATP6V0D1, ATP6V1A, ATP6V1B2, ATP6V1C1, ATP6V1D, ATP6V1E1, ATP6V1F, ATP6V1G2, ATP6V1H, ATP8A1, ATP9A, ATPAF1, ATXN10, ATXN2L, AUH, AVL9, BABAM2, BAG2, BAG3, BAG6, BAIAP2, BANF1, BASP1, BBOX1, BCAN, BCAP31, BCAS1, BCAS3, BCAT1, BCL2L13, BCLAF1, BCS1L, BDH1, BDH2, BIN1, BLMH, BLVRA, BLVRB, BOLA2, BPNT1, BRAF, BRK1, BROX, BRSK1, BRSK2, BSG, BSN, BTBD8, BZW1, C12orf57, C1QB, C1QBP, C1orf198, C2CD2L, C2CD5, C3, C4B, CA1, CA14, CA2, CAB39, CAB39L, CACNA2D1, CACYBP, CAD, CADM2, CADM3, CADM4, CADPS, CALB1, CALB2, CALCOCO1, CALD1, CALR, CALU, CAMK1D, CAMK2A, CAMK2B, CAMK2D, CAMK2G, CAMK4, CAMKK1, CAMKK2, CAMKV, CAMSAP3, CAND1, CANX, CAP1, CAP2, CAPG, CAPN1, CAPN2, CAPNS1, CAPRIN1, CAPS, CAPZA1, CAPZA2, CAPZB, CARNS1, CARS1, CASK, CASKIN1, CAST, CAT, CAVIN1, CBR1, CBR3, CBS, CBX3, CC2D1A, CCAR2, CCDC127, CCDC22, CCDC43, CCDC47, CCDC6, CCDC88A, CCDC93, CCT2, CCT3, CCT4, CCT5, CCT6A, CCT7, CCT8, CD44, CD47, CD81, CD9, CD99L2, CDC37, CDC42, CDC42BPB, CDC42EP1, CDC42EP2, CDC42EP4, CDC50A, CDH13, CDH2, CDK18, CDK5, CDK5RAP3, CDR2L, CEND1, CEP170, CEP170B, CETN2, CFAP184, CFAP36, CFL1, CFL2, CHCHD3, CHCHD6, CHD4, CHGB, CHL1, CHMP1A, CHMP2A, CHMP2B, CHMP3, CHMP4A, CHMP4B, CHMP5, CHMP6, CHN1, CHP1, CIAO2B, CIRBP, CISD1, CKAP4, CKAP5, CKB, CKMT1A, CLASP1, CLASP2, CLIC1, CLIC4, CLIP1, CLIP2, CLPB, CLSTN1, CLTA, CLTB, CLTC, CLU, CMAS, CMBL, CMPK1, CNDP2, CNN3, CNP, CNPY2, CNRIP1, CNTN1, CNTN2, CNTNAP1, CNTNAP2, COA3, COASY, COL1A2, COL4A2, COL6A1, COL6A3, COMMD10, COMMD3, COMT, COPA, COPB1, COPE, COPG1, COPS2, COPS3, COPS4, COPS5, COPS6, COPS7A, COPS8, COPZ1, COQ9, CORO1A, CORO1B, CORO1C, CORO2A, CORO2B, CORO7, COTL1, COX4I1, COX5A, COX5B, COX6C, COX7A1, COX7A2, COX7A2L, COX7C, COXFA4, CPLX1, CPLX2, CPNE1, CPNE6, CPT1A, CPT2, CRACDL, CRAT, CRBN, CRIP2, CRK, CRKL, CRMP1, CRTAC1, CRYAB, CRYL1, CRYM, CRYZ, CS, CSDE1, CSE1L, CSK, CSNK1E, CSNK2A1, CSNK2A2, CSNK2B, CSRP1, CST3, CTBP1, CTNNA1, CTNNA2, CTNNA3, CTNNB1, CTNND1, CTNND2, CTSD, CTTN, CUL1, CUL2, CUL3, CUL4B, CUL5, CUTA, CYB5B, CYB5R1, CYB5R2, CYB5R3, CYC1, CYCS, CYFIP1, CYFIP2, CYLD, CYRIA, CYRIB, DAAM2, DARS1, DBI, DBN1, DBNL, DBT, DCLK1, DCLK2, DCPH1, DCTN1, DCTN2, DCTN3, DCTN4, DCTN5, DCUN1D1, DCXR, DDAH1, DDAH2, DDB1, DDOST, DDX1, DDX17, DDX19A, DDX39B, DDX3X, DDX5, DDX6, DECR1, DEK, DES, DFFA, DHRS7, DHX15, DHX9, DIABLO, DIP2B, DIRAS1, DIRAS2, DLAT, DLD, DLG1, DLG2, DLG4, DLST, DMTN, DMXL2, DNAJA1, DNAJA2, DNAJA3, DNAJA4, DNAJB1, DNAJB11, DNAJB2, DNAJB4, DNAJB6, DNAJC11, DNAJC19, DNAJC6, DNAJC7, DNAJC8, DNM1, DNM1L, DNM2, DNM3, DOC2A, DOCK1, DOCK5, DOCK9, DPM1, DPP10, DPP3, DPP6, DPP7, DPYSL2, DPYSL3, DPYSL4, DPYSL5, DST, DSTN, DTD1, DTNA, DUSP23, DUSP3, DYNC1H1, DYNC1I1, DYNC1I2, DYNC1LI1, DYNC1LI2, DYNLL1, DYNLRB1, EARS2, ECH1, ECHDC1, ECHS1, ECI1, ECPAS, EDIL3, EEA1, EEF1A1, EEF1A2, EEF1B2, EEF1D, EEF1E1, EEF1G, EEF2, EFHD1, EFHD2, EFTUD2, EHD1, EHD3, EHD4, EIF1, EIF1AX, EIF2A, EIF2AK2, EIF2B3, EIF2B4, EIF2S1, EIF2S2, EIF2S3, EIF3A, EIF3B, EIF3C, EIF3D, EIF3E, EIF3F, EIF3G, EIF3H, EIF3J, EIF3K, EIF3L, EIF4A1, EIF4A2, EIF4A3, EIF4B, EIF4G1, EIF4G2, EIF4G3, EIF4H, EIF5, EIPR1, ELAVL1, ELAVL3, ELMO1, ELOB, ELOC, ELP1, EMC1, EMC2, EMD, EML2, ENAH, ENDOD1, ENO1, ENO2, ENOPH1, ENPP6, EPB41L1, EPB41L2, EPB41L3, EPDR1, EPHX1, EPN1, EPN2, EPRS1, EPS15, EPS15L1, ERLEC1, ERLIN1, ERLIN2, ERMN, ERP29, ERP44, ESYT1, ESYT2, ETF1, ETFA, ETFB, ETFDH, EVL, EXOC1, EXOC2, EXOC3, EXOC4, EXOC6B, EXOC7, EXOC8, EZR, FABP3, FABP5, FABP7, FAF2, FAM120A, FAM162A, FAM177A1, FARP1, FARSA, FARSB, FASN, FBL, FBXO2, FDPS, FDXR, FERMT2, FGA, FGB, FGF1, FGG, FH, FIBP, FIS1, FKBP15, FKBP2, FKBP3, FKBP4, FKBP8, FLII, FLNA, FLNB, FLNC, FLOT1, FLOT2, FMNL2, FN3K, FN3KRP, FNBP1, FNTA, FNTB, FOLH1, FSCN1, FSD1, FSD1L, FTH1, FTL, FUBP1, FUBP3, FUNDC2, FXN, FXR1, FXR2, FYN, FYTTD1, G3BP1, G3BP2, G6PD, GAB1, GABARAPL2, GALC, GALK1, GAMT, GANAB, GAP43, GAPDH, GAPVD1, GART, GAS7, GATM, GBE1, GCA, GCLC, GCLM, GDA, GDAP1, GDI1, GDI2, GET3, GET4, GFAP, GFM1, GFPT1, GIPC1, GIT1, GJA1, GLIPR2, GLO1, GLOD4, GLRX3, GLS, GLTP, GLUD1, GLUL, GMFB, GMPR2, GNA11, GNA13, GNAI1, GNAI2, GNAI3, GNAO1, GNAQ, GNAS, GNAZ, GNB1, GNB2, GNB4, GNG10, GNG12, GNG2, GNG3, GNG5, GNG7, GNL1, GNPDA1, GOLGA7, GORASP2, GOT1, GOT2, GPC1, GPD1, GPD1L, GPD2, GPHN, GPI, GPRC5B, GPS1, GPX1, GPX4, GRB2, GRHPR, GRIPAP1, GRK2, GRM3, GRPEL1, GSK3A, GSK3B, GSN, GSPT1, GSR, GSS, GSTK1, GSTM2, GSTM3, GSTO1, GSTP1, GSTT1, GTPBP1, GUK1, GYS1, H1-0, H1-2, H1-4, H2AX, H2AZ2, H3C15, H4C1, HACD3, HACL2, HADH, HADHA, HADHB, HAPLN2, HAPLN4, HARS1, HAX1, HBA1, HBB, HBD, HBS1L, HCLS1, HDAC11, HDGF, HDHD2, HDLBP, HEBP1, HEBP2, HEPACAM, HGS, HIBADH, HIBCH, HIGD1A, HINT1, HINT3, HIP1, HIP1R, HK1, HMGB1, HMOX2, HNMT, HNRNPA0, HNRNPA1, HNRNPA2B1, HNRNPA3, HNRNPAB, HNRNPC, HNRNPD, HNRNPDL, HNRNPF, HNRNPH1, HNRNPH2, HNRNPH3, HNRNPK, HNRNPL, HNRNPM, HNRNPR, HNRNPU, HNRNPUL2, HOOK3, HP, HP1BP3, HPCAL4, HPRT1, HS1BP3, HSBP1, HSD17B10, HSD17B12, HSD17B4, HSD17B8, HSDL2, HSP90AA1, HSP90AB1, HSP90B1, HSPA12A, HSPA13, HSPA1B, HSPA2, HSPA4, HSPA4L, HSPA5, HSPA6, HSPA8, HSPA9, HSPB1, HSPB6, HSPB8, HSPD1, HSPE1, HSPG2, HSPH1, HTATIP2, HTRA2, HUWE1, HYOU1, IARS1, IARS2, ICAM5, IDH1, IDH2, IDH3A, IDH3B, IDH3G, IGBP1, IGSF8, ILF2, ILF3, ILK, IMMT, IMPA1, IMPDH2, INA, INF2, INPP1, INPP4A, IPO5, IPO7, IQGAP1, IQSEC1, IRGQ, ISOC1, ISOC2, IST1, ITCH, ITFG1, ITGA2, ITGA7, ITGAV, ITGB1, ITPA, ITPR1, IVD, JAM3, KANK4, KARS1, KBTBD11, KCNAB2, KCTD12, KHDRBS1, KHDRBS3, KHSRP, KIAA0513, KIF1A, KIF21A, KIF2A, KIF3A, KIF5A, KIF5B, KIF5C, KLC1, KLC2, KPNA3, KPNA4, KPNA6, KPNB1, KRT18, KTN1, KYAT1, KYAT3, L1CAM, L3HYPDH, LAMB2, LAMC1, LAMP1, LAMP2, LAMTOR1, LANCL1, LANCL2, LAP3, LARP1, LARP6, LARS1, LARS2, LASP1, LCMT1, LCP1, LDHA, LDHB, LETM1, LGALS1, LGALS3, LGALS3BP, LGI1, LGI3, LHPP, LIMCH1, LIN7C, LIPE, LLGL1, LMNA, LMNB1, LMNB2, LNPK, LONP1, LRP1, LRPPRC, LRRC40, LRRC47, LRRC57, LRRC59, LRSAM1, LSAMP, LSM2, LSM3, LTA4H, LUC7L2, LUC7L3, LUZP1, LYPLAL1, LYRM4, LZIC, LZTFL1, MACF1, MACROH2A1, MACROH2A2, MADD, MAG, MAOA, MAOB, MAP1A, MAP1B, MAP1LC3A, MAP1LC3B, MAP1S, MAP2, MAP2K1, MAP2K2, MAP2K4, MAP4, MAP4K4, MAP6, MAP6D1, MAP7D1, MAP7D2, MAPK1, MAPK10, MAPK3, MAPK8IP3, MAPRE1, MAPRE2, MAPRE3, MAPT, MARCKS, MARCKSL1, MARK2, MAT2A, MAT2B, MATR3, MBLAC2, MBP, MCCC1, MCCC2, MDH1, MDH2, ME1, ME2, ME3, MECP2, MFF, MFN2, MGST3, MICOS13, MIEN1, MIF, MINDY1, MINK1, MLEC, MLF2, MMUT, MOBP, MOG, MOSPD2, MPC1, MPI, MPP1, MPP2, MRAS, MRE11, MRPL12, MRPS23, MSI2, MSN, MT-CO2, MTCH1, MTCH2, MTCL3, MTDH, MTFR1L, MTHFD1, MTLN, MTM1, MTMR10, MTMR2, MTPN, MTX1, MVD, MVP, MX1, MXRA7, MYADM, MYEF2, MYG1, MYH10, MYH11, MYH14, MYH15, MYH9, MYL12A, MYL6, MYLK, MYO18A, MYO1C, MYO1D, MYO1E, MYO5A, MYO6, NAA10, NAA15, NACA, NACAD, NADK2, NAE1, NAGK, NAMPT, NANS, NAP1L1, NAP1L4, NAP1L5, NAPA, NAPB, NAPEPLD, NAPG, NAPRT, NARS1, NASP, NAXD, NAXE, NBEA, NCALD, NCAM1, NCAM2, NCAN, NCDN, NCEH1, NCKAP1, NCKIPSD, NCOA7, NCS1, NCSTN, NDRG1, NDRG2, NDRG3, NDRG4, NDUFA1, NDUFA10, NDUFA11, NDUFA12, NDUFA13, NDUFA2, NDUFA5, NDUFA6, NDUFA7, NDUFA8, NDUFA9, NDUFAB1, NDUFAF3, NDUFB1, NDUFB10, NDUFB2, NDUFB3, NDUFB4, NDUFB5, NDUFB6, NDUFB7, NDUFB8, NDUFB9, NDUFC2, NDUFS1, NDUFS2, NDUFS3, NDUFS5, NDUFS6, NDUFS7, NDUFS8, NDUFV1, NDUFV2, NEBL, NECAB1, NECAB2, NECTIN1, NEDD8, NEFH, NEFL, NEFM, NEGR1, NEK7, NES, NF1, NFASC, NFS1, NFU1, NGEF, NHERF1, NIBAN1, NIN, NIPSNAP1, NIPSNAP2, NIPSNAP3A, NLN, NME1, NME2, NNT, NOL3, NOMO3, NONO, NOP56, NOP58, NOS1, NOVA2, NPEPPS, NPLOC4, NPM1, NPTN, NRBP1, NRBP2, NRCAM, NRGN, NSF, NSFL1C, NT5DC3, NTM, NTPCR, NUBPL, NUCB1, NUCKS1, NUCLEOLIN, NUDC, NUDCD2, NUDCD3, NUDT5, NUMA1, OAT, OCIAD1, OGA, OGDH, OGDHL, OGFRL1, OGT, OLA1, OMG, OPA1, OPA3, OPALIN, OPCML, OPTN, OSBP, OSBPL1A, OSBPL2, OSBPL6, OSTF1, OTUB1, OTUD7B, OXCT1, OXR1, OXSR1, P4HB, PA2G4, PABPC1, PABPC4, PABPN1, PACS1, PACSIN1, PACSIN2, PADI2, PAFAH1B1, PAFAH1B2, PAFAH1B3, PAICS, PAK1, PAK2, PAK3, PALM, PALM2AKAP2, PAM16, PANK4, PARK7, PARP1, PARVA, PBDC1, PBXIP1, PC, PCBP1, PCBP2, PCCA, PCCB, PCK2, PCLO, PCMT1, PCSK1N, PCYOX1, PCYT2, PDCD10, PDCD5, PDCD6, PDCD6IP, PDE12, PDE1A, PDE1B, PDE1C, PDE2A, PDHA1, PDHB, PDHX, PDIA3, PDIA4, PDIA6, PDK3, PDPK1, PDXK, PDXP, PEA15, PEBP1, PEF1, PELO, PEPD, PEX19, PEX5L, PFDN1, PFDN2, PFDN4, PFDN5, PFDN6, PFKFB2, PFKL, PFKM, PFKP, PFN1, PFN2, PGAM1, PGD, PGK1, PGLS, PGM1, PGM2L1, PGM3, PGRMC1, PGRMC2, PHACTR1, PHB1, PHB2, PHF24, PHGDH, PHLDA3, PHLDB1, PHYHIP, PHYHIPL, PI4KA, PICALM, PIK3C3, PIK3R1, PIK3R4, PIN1, PIP4K2A, PIP4K2B, PIP4K2C, PIP5K1C, PITHD1, PITPNA, PITPNB, PKM, PKP4, PLAA, PLCB1, PLCD1, PLCD3, PLCG1, PLCL1, PLCXD3, PLD3, PLEC, PLEKHB1, PLIN3, PLLP, PLP1, PLPBP, PLS3, PLXNA1, PLXNB1, PMM1, PMP2, PMPCA, PMVK, PNMA6F, PNP, PNPT1, POR, PPA1, PPFIA3, PPIA, PPIB, PPID, PPIL3, PPM1F, PPM1H, PPME1, PPP1CA, PPP1CB, PPP1R12A, PPP1R14A, PPP1R21, PPP1R7, PPP2R1A, PPP2R2A, PPP2R5D, PPP2R5E, PPP3CA, PPP3CB, PPP3R1, PPP5C, PPT1, PRDX1, PRDX2, PRDX3, PRDX5, PRDX6, PREP, PREPL, PRKAA1, PRKACA, PRKACB, PRKAR1A, PRKAR1B, PRKAR2A, PRKAR2B, PRKCA, PRKCB, PRKCD, PRKCE, PRKCG, PRKCSH, PRKDC, PRMT1, PRMT5, PRPF8, PRPH, PRPSAP1, PRPSAP2, PRRT2, PRXL2A, PSAP, PSAT1, PSD3, PSIP1, PSMA1, PSMA2, PSMA3, PSMA4, PSMA5, PSMA6, PSMA7, PSMB2, PSMB3, PSMB4, PSMB5, PSMB6, PSMB7, PSMC1, PSMC2, PSMC3, PSMC4, PSMC5, PSMC6, PSMD1, PSMD10, PSMD11, PSMD12, PSMD13, PSMD14, PSMD2, PSMD3, PSMD4, PSMD5, PSMD6, PSMD8, PSME1, PSPC1, PTGDS, PTGES2, PTGES3, PTGR1, PTK2, PTK2B, PTMA, PTPA, PTPN11, PTPN23, PTPRD, PTPRE, PTPRS, PTPRZ1, PTRHD1, PUF60, PURA, PURB, PXK, PYGB, PYGL, PYGM, QDPR, QKI, QNG1, RAB10, RAB11B, RAB11FIP5, RAB12, RAB14, RAB18, RAB1A, RAB1B, RAB21, RAB23, RAB2A, RAB35, RAB3A, RAB3D, RAB3GAP1, RAB3GAP2, RAB4B, RAB5A, RAB5B, RAB5C, RAB6A, RAB6B, RAB7A, RABEP1, RABGAP1, RABGEF1, RABGGTA, RABIF, RABL3, RAC1, RACK1, RAD21, RAD23A, RAD23B, RALA, RALB, RALBP1, RALY, RAN, RANBP1, RANBP2, RANGAP1, RAP1A, RAP1B, RAP1GAP, RAP1GAP2, RAP1GDS1, RAP2A, RAP2B, RAPGEF2, RARS1, RASA1, RASAL1, RASGRF2, RBM14, RBM39, RBP1, RBX1, RCAN1, RCN1, RCN2, RDH11, RDH13, RDH14, RDX, RECQL, REEP5, RELCH, REPS1, RGS6, RGS7, RHEB, RHOA, RHOB, RHOC, RHOG, RHOT1, RIC8A, RIDA, RILPL1, RMDN3, RNH1, RNPEP, RO60, ROCK2, RP2, RPA1, RPH3A, RPL10, RPL10A, RPL11, RPL12, RPL13, RPL13A, RPL14, RPL15, RPL17, RPL18, RPL18A, RPL19, RPL21, RPL22, RPL23, RPL23A, RPL24, RPL26, RPL27, RPL27A, RPL28, RPL29, RPL3, RPL30, RPL31, RPL32, RPL34, RPL35, RPL35A, RPL36, RPL37A, RPL4, RPL5, RPL6, RPL7, RPL7A, RPL8, RPL9, RPLP0, RPLP1, RPLP2, RPN1, RPN2, RPRD1B, RPS10, RPS11, RPS13, RPS14, RPS15A, RPS16, RPS17, RPS18, RPS19, RPS2, RPS21, RPS24, RPS25, RPS28, RPS3, RPS3A, RPS4X, RPS5, RPS6, RPS7, RPS8, RPS9, RPSA, RRAGA, RRAGC, RRAS, RRBP1, RRM2B, RSU1, RTCA, RTCB, RTKN, RTL8C, RTN1, RTN3, RTN4, RTRAF, RUFY2, RUFY3, RUNDC3A, RUVBL1, RUVBL2, S100A1, S100A10, S100A6, S100B, SACM1L, SAE1, SAFB, SAMHD1, SAMM50, SAR1A, SARS2, SART3, SBDS, SBF1, SCAMP3, SCARB2, SCCPDH, SCFD1, SCG2, SCG3, SCIN, SCOC, SCP2, SCRIB, SCRN1, SCYL1, SDCBP, SDHA, SDHB, SDR39U1, SDSL, SEC14L2, SEC22B, SEC23A, SEC24C, SEC31A, SELENBP1, SEPTIN10, SEPTIN11, SEPTIN3, SEPTIN4, SEPTIN5, SEPTIN6, SEPTIN7, SEPTIN8, SEPTIN9, SERPINA1, SERPINA3, SERPINB1, SERPINB6, SERPINF1, SERPING1, SERPINH1, SERPINI1, SESTD1, SET, SF3A1, SF3B1, SF3B2, SF3B3, SF3B6, SFPQ, SFXN1, SFXN3, SFXN5, SGIP1, SGTA, SGTB, SH3BGRL, SH3BGRL2, SH3BGRL3, SH3GL1, SH3GL2, SH3GL3, SH3GLB1, SH3GLB2, SH3KBP1, SHMT2, SHTN1, SIRPA, SIRT2, SIRT3, SIRT5, SKIC3, SKIC8, SKP1, SLC12A2, SLC17A7, SLC1A2, SLC1A3, SLC25A1, SLC25A11, SLC25A12, SLC25A13, SLC25A20, SLC25A22, SLC25A24, SLC25A25, SLC25A3, SLC25A4, SLC25A5, SLC25A6, SLC27A4, SLC3A2, SLC44A1, SLC4A1, SLC4A4, SLC7A5, SLC8A2, SLK, SMAP2, SMC1A, SMC3, SMS, SMU1, SNAP23, SNAP25, SNAP29, SNAP91, SNAPIN, SNCA, SNCB, SNCG, SND1, SNPH, SNRNP200, SNRPD1, SNRPD3, SNRPE, SNRPF, SNTA1, SNTB1, SNU13, SNX1, SNX12, SNX18, SNX2, SNX27, SNX3, SNX30, SNX4, SNX5, SNX6, SNX9, SOD2, SORBS1, SORD, SORT1, SPAG9, SPART, SPAST, SPECC1, SPG7, SPTAN1, SPTB, SPTBN1, SPTBN2, SPTBN4, SPTLC2, SQSTM1, SRCIN1, SRGAP2, SRGAP3, SRI, SRM, SRP14, SRP54, SRP68, SRP72, SRP9, SRPK2, SRPRB, SRRM2, SRRT, SRSF1, SRSF10, SRSF2, SRSF3, SRSF7, SRXN1, SSB, SSBP1, SSRP1, ST13, STAM, STAM2, STAMBP, STARD10, STAT1, STAT3, STAT5B, STIP1, STK32C, STK38L, STK39, STMN1, STMN2, STOM, STOML2, STRAP, STRN, STRN3, STUB1, STX12, STX1A, STX1B, STX5, STX7, STXBP1, STXBP3, STXBP5, STXBP6, SUCLA2, SUCLG1, SUCLG2, SUGT1, SV2A, SVIP, SWAP70, SYAP1, SYN1, SYN2, SYN3, SYNCRIP, SYNE1, SYNJ1, SYNM, SYP, SYT1, SYT7, TAB1, TACC1, TAGLN, TAGLN2, TAGLN3, TALDO1, TARDBP, TARS1, TAX1BP3, TBC1D10B, TBC1D13, TBC1D15, TBC1D17, TBCA, TBCB, TBCD, TBK1, TCP1, TF, TFAM, TFG, TFRC, THNSL1, THOP1, THRAP3, THY1, TIAM2, TIMCC, TIMM13, TIMM44, TIMM50, TIMM8A, TJP1, TJP2, TKFC, TKT, TLN1, TLN2, TMED10, TMED4, TMED9, TMEM109, TMEM263, TMOD2, TMPO, TMSB4X, TMX1, TMX2, TNC, TNPO1, TNR, TOLLIP, TOM1, TOM1L2, TOMM20, TOMM22, TOMM34, TOMM6, TOMM70, TOP2B, TOR1AIP1, TPD52, TPD52L1, TPD52L2, TPI1, TPM1, TPM3, TPM4, TPP1, TPP2, TPPP, TPPP3, TPR, TPRG1L, TPT1, TRA2A, TRA2B, TRAP1, TRAPPC3, TRAPPC4, TRAPPC5, TRIM2, TRIM28, TRIM3, TRIM36, TRNT1, TSC22D1, TSC22D4, TSFM, TSG101, TSLIG3B, TSN, TSNAX, TTC1, TTC7B, TTC9B, TUBA4A, TUBA8, TUBB, TUBB2A, TUBB2B, TUBB3, TUBB4A, TUBB4B, TUBB6, TUFM, TWF1, TWF2, TXN, TXNDC17, TXNL1, TXNRD1, U2AF2, UBA1, UBA2, UBA3, UBA5, UBA52, UBA6, UBAP2L, UBASH3B, UBE2K, UBE2M, UBE2N, UBE2O, UBE4A, UBFD1, UBL4A, UBLCP1, UBQLN1, UBQLN2, UBR4, UBXN1, UBXN6, UCHL1, UCHL3, UCHL5, UFL1, UFM1, UGGT1, UGP2, UGT8, UPF1, UQCC2, UQCR10, UQCRB, UQCRC1, UQCRC2, UQCRFS1, UQCRQ, USO1, USP10, USP14, USP15, USP47, USP5, USP7, USP8, USP9X, UTRN, VAMP1, VAMP2, VAMP3, VAPA, VAPB, VARS1, VASP, VAT1, VAT1L, VBP1, VCAN, VCL, VCP, VCPIP1, VDAC1, VDAC2, VDAC3, VGF, VIM, VPS11, VPS13A, VPS13C, VPS18, VPS26B, VPS29, VPS33A, VPS35, VPS36, VPS37A, VPS37C, VPS45, VPS4A, VPS50, VPS51, VPS52, VPS53, VSNL1, VTA1, VTN, VWA1, VWA5A, VWA8, WARS1, WASF1, WASF2, WASF3, WASHC3, WASHC5, WASL, WBP2, WDR1, WDR37, WDR44, WDR47, WDR48, WDR7, WIPI2, WNK1, XPNPEP1, XPO1, XPO7, XPOT, XRCC5, XRCC6, YARS1, YBX1, YES1, YKT6, YWHAB, YWHAE, YWHAG, YWHAH, YWHAQ, YWHAZ, ZFYVE21, ZNF326, ZYX
